Paper: PMC9640562
Gene lists read by software from the paper's tables and supplementary files (Rummagene). Names were converted to human gene symbols, whatever the organism studied; row order is not kept.

Column: 41523_2022_492_MOESM3_ESM.xlsx-Table_S2_DEG_Cohort-A-Unnamed_1
Caption: In the TCGA, we identified 7**1**  Supplemental Tables
Genes (103): CRISP3, HOXA9, ETV1, TNC, HSD17B2, CNN1, RGS4, STC1, FMO1, CRABP2, PITX1, TP63, CAPN6, SFRP1, PROM1, PTN, KRT5, AREG, DLK1, GPM6B, JCHAIN, RARRES1, PGR, GULP1, RELN, S100A2, SPON1, GFRA1, SNCAIP, TNFSF11, BBOX1, WLS, SLC7A2, IGL, IGH, CXCL13, CDH3, TGFB2, DIO2, WIF1, BCL11A, KLK7, NFIB, EDN3, LAMB3, GREB1, GRIA2, ESR1, IGF1, KRT17, MIA, RETREG1, CYP39A1, NR2F1, ITM2A, TFPI2, COL17A1, ACOX2, PEG10, DST, UBE2E3, SLC26A3, FGFR3, MYBPC1, ADAMTS8, KIT, OGN, GRP, EREG, CST5, TNFRSF17, EGFR, SERPINA5, ID4, HMGCS2, TCIM, KRT14, GAS1, SOX10, REPS2, GALNT3, COL14A1, CXCL2, CEACAM5, SERPINB5, CHI3L1, GABRP, FKBP5, KCTD14, BMPR1B, KCNK1, CYP2B6, TCN1, OLFM4, HPGD, MSMB, SLC1A1, NEFH, PDGFRA, DCX, TRIM29, SOSTDC1, PTHLH

Column: 41523_2022_492_MOESM3_ESM.xlsx-Table_S3_DEG_Cohort-B-Unnamed_1
Caption: In the TCGA, we identified 7**1**  Supplemental Tables
Genes (83): HERC6, TFPI2, KRT81, CNTNAP2, KRT5, COL17A1, ALDH1A2, AMPH, NFE2, KRT14, TFF3, IGH, CCL21, JCHAIN, KRT17, TRIM29, CCL19, DTNA, CXCL11, CAPN6, SERPINB5, FKBP5, IGL, KRT6B, AREG, SOSTDC1, BCL11A, H2AC25, HAPLN1, CRABP2, RELN, PTHLH, IRX4, SFRP1, TNFRSF17, XCL1, PDZK1, DST, ZBTB16, TNFSF11, ESR1, NOS1AP, DLK1, DIO2, GALNT3, ATRNL1, KLRC2, DIO1, NEFH, FLT3, EPYC, GREB1, CXCL13, TP63, H4C8, SULT1C2, SLC26A3, SLC34A2, CXCL8, S100A2, NPY1R, GNG13, WIF1, TNN, NGFR, WNT7B, LAMB3, CHAD, KCNK12, RGS4, MAB21L1, INPP5J, OLFM1, POU2AF1, MYBPC1, HSD17B2, LAMC2, MMP10, TFF1, VEGFD, PLAC8, GABRP, LAMA3

Column: 41523_2022_492_MOESM3_ESM.xlsx-Table_S4_DEGs_of_SCANB_METABRIC-Unnamed_1
Caption: In the TCGA, we identified 7**1**  Supplemental Tables
Genes (35): MYBPC1, DLK1, RELN, BCL11A, GALNT3, KRT14, NEFH, TNFRSF17, RGS4, CRABP2, ESR1, FKBP5, S100A2, WIF1, AREG, SFRP1, TP63, CAPN6, KRT17, DIO2, DST, CXCL13, JCHAIN, GREB1, KRT5, PTHLH, HSD17B2, SOSTDC1, COL17A1, LAMB3, SLC26A3, TFPI2, TNFSF11, TRIM29, GABRP

Column: 41523_2022_492_MOESM3_ESM.xlsx-Table_S6_CNV-Unnamed_1
Caption: In the TCGA, we identified 7**1**  Supplemental Tables
Genes (699): NACA, COL2A1, SETDB1, ABL2, TFEB, CTNND1, CYP2C8, NRAS, LEF1, GAS7, CIITA, MUTYH, HSP90AB1, FOXP1, BCLAF1, BIRC6, PDGFRB, STK11, USP6, ARAF, CBL, LZTR1, FOXL2, FUBP1, FANCE, MYO5A, BRCA2, ERCC3, COX6C, CCNC, RAD51B, CCNB1IP1, EWSR1, PMS2, CDKN2C, BIRC3, BLM, CARD11, ITK, PRPF40B, HNRNPA2B1, TNC, ECT2L, TBX3, CAMTA1, HOXC13, CREB1, REL, SRGAP3, JAZF1, IL7R, NUTM2D, LARP4B, WWTR1, HOXD13, OMD, SETD2, ETV4, RPL22, FKBP9, IL6ST, TNFAIP3, KDSR, SMAD3, BCL9, ANK1, LASP1, CACNA1D, MDM4, QKI, MET, FLCN, NFATC2, PPFIBP1, EED, MYH9, AKAP9, TBL1XR1, ESR1, NAB2, SDHA, BRCA1, ALDH2, PRF1, ATF1, SND1, CANT1, NUMA1, NFKBIE, SS18, PTPN11, TP63, DCTN1, CCNE1, ZNRF3, PDGFB, EXT1, PIERCE2, KDM5A, CCR7, N4BP2, KAT7, FLNA, ARID1B, RMI2, KEAP1, GPHN, TCEA1, MECOM, PCM1, H3C2, CEP43, KAT6B, CBFA2T3, HRAS, NCOA1, FGFR2, VHL, RPN1, ATP2B3, RAF1, POT1, FANCD2, NBN, BCL7A, PHOX2B, ACSL3, DDX6, LYL1, GPC3, FLT3, ACVR1, MUC4, MLLT6, WT1, FEN1, AKT3, TET2, IL2, CDX2, ATP1A1, TAL2, EIF4A2, CD74, MTOR, RAD21, MUC1, HOXA13, CDKN1A, PTPRK, RARA, ATIC, PIK3CB, ETV5, KIF5B, NT5C2, SPOP, TP53, STAT5B, IKBKB, NCOA2, MN1, HLF, RGPD3, SSX1, FANCA, PHF6, BCOR, GATA1, CDK12, EPAS1, CEBPA, PTPRD, BUB1B, USP8, UBR5, SMC1A, DEK, STAG2, PCBP1, SYK, ZNF429, VAV1, CNBD1, SUFU, MGMT, RUNX1, PBX1, PMS1, MAP2K2, NIN, CHCHD7, SETBP1, CHST11, SLC34A2, TEC, PDCD1LG2, ERC1, CDK6, DCC, ELF3, PWWP2A, IRF4, SOX2, CYSLTR2, ERCC5, TMPRSS2, SSX4, TOP1, IKZF1, AKT1, BAZ1A, HOOK3, PAX7, PREX2, ACSL6, NOTCH2, CLTCL1, FAT3, BCL11B, MLLT11, CNTNAP2, DGCR8, LATS2, PTK6, TERT, MLLT1, TAL1, CRTC1, RABEP1, MYB, GRIN2A, SIRPA, KDR, PLCG1, AXIN2, TSC2, TNFRSF14, LRIG3, EXT2, MSI2, RSPO2, SPECC1, MYD88, APC, CPEB3, CNTRL, PRDM1, MTCP1, FBXW7, CHEK2, SMAD2, HIP1, APOBEC3B, TMEM127, SH3GL1, CNOT3, KMT2C, IL21R, CALR, ACKR3, KMT2A, RBM15, ROS1, BAP1, STAT6, FAM47C, RNF213, B2M, KLK2, DDX10, MAPK1, SMARCA4, ID3, LMNA, CTNNA2, HERPUD1, FOXO4, DNM2, XPC, AMER1, FCGR2B, TRIM33, CASP3, RB1, KLF4, PICALM, PRDM2, MYCL, NUTM1, KMT2D, DROSHA, PTEN, FES, BCL3, AFF1, SGK1, POLE, NCOR2, NPM1, BRIP1, PAFAH1B2, AXIN1, CHD2, TLX3, CARS1, FLI1, WNK2, PABPC1, FIP1L1, ETV1, TGFBR2, NTHL1, LMO2, CSF1R, CHD4, CCND1, CD79B, CBLC, ZNF331, NUTM2B, ARHGEF12, LCP1, JUN, PPM1D, CTCF, ETNK1, PPP2R1A, MNX1, SKI, EZR, RECQL4, ZBTB16, ELN, FANCG, FCRL4, H4C9, PBRM1, FAM135B, MAML2, TRAF7, CLP1, CDKN2A, FBLN2, SDHD, MAP2K1, CDH10, GATA3, CD79A, GNAS, CDKN1B, BCR, THRAP3, MAP3K13, ATR, PRRX1, DCAF12L2, MLF1, PTPN13, KCNJ5, ASPSCR1, BCORL1, RALGDS, SF3B1, BAX, TNFRSF17, ERBB4, BCL6, ZRSR2, ISX, TCF3, FBXO11, KAT6A, FLT4, ARNT, FOXR1, MAFB, SFRP4, PTPRC, NFIB, HLA-A, XPO1, CDH17, RPL10, NBEA, CHIC2, RANBP2, CLIP1, NSD1, PAX8, GATA2, SH2B3, ARID1A, PIK3CA, PSIP1, CCDC6, RNF43, CASP8, HMGA2, SRSF2, TFG, DDX3X, KIAA1549, RSPO3, NONO, DAXX, ASXL2, CEP89, USP44, CUX1, ARID2, FSTL3, BARD1, ALK, FEV, STRN, NRG1, PAX3, ETV6, BCL10, PRKACA, ZNF479, FAT4, FOXO3, SMARCB1, ERCC4, EP300, PTPN6, SMO, SRC, TFE3, SPEN, CD28, H3-3A, GOPC, ATRX, PAX5, POU5F1, PLAG1, PRKCB, HSP90AA1, CCND2, PTCH1, VTI1A, TFPT, BTK, MAP3K1, RAC1, EIF1AX, CREB3L1, HOXA11, MED12, EPS15, HIF1A, SLC45A3, LATS1, NCOR1, CUL3, H3-3B, SBDS, ZMYM2, PIK3R1, CBFB, ARHGEF10L, BTG1, ROBO2, KDM5C, HOXC11, GRM3, PRDM16, SDHB, JAK3, CDH1, NTRK3, MITF, FANCC, SMARCD1, MSN, RAD17, LSM14A, CREBBP, AFF4, NF2, POLD1, ELL, FGFR4, SNX29, TSC1, EBF1, TPR, IDH1, GOLGA5, EPHA7, GNAQ, MB21D2, BRD3, BRD4, MLLT10, XPA, EGFR, FAM131B, RPL5, SMAD4, GLI1, PPARG, WAS, NFE2L2, ELF4, FNBP1, CDK4, ARHGEF10, PDGFRA, TRIM27, ELK4, MAX, LPP, MLH1, RHOH, MACC1, RGS7, ZCCHC8, CTNND2, SOX21, CD209, BMP5, EML4, NFKB2, FHIT, MALT1, WRN, KIT, MSH2, BCL2L12, HNF1A, NUP98, PATZ1, DDX5, KDM6A, NOTCH1, CDC73, IGF2BP2, PRCC, BCL11A, PER1, DNMT3A, BMPR1A, MLLT3, MDM2, ZEB1, POLG, MSH6, ZFHX3, MPL, POU2AF1, CREB3L2, CRNKL1, DDB2, ABL1, S100A7, MYH11, A1CF, ACVR2A, LCK, COL1A1, TAF15, HOXD11, GNA11, CRTC3, AFF3, KRAS, FH, STAG1, JAK1, MAF, ZMYM3, SET, NR4A3, RUNX1T1, CASP9, GPC5, YWHAE, NUP214, EPHA3, TCL1A, PML, NDRG1, SRSF3, ARHGAP26, PALB2, TCF7L2, SFPQ, NF1, CLTC, DDR2, SETD1B, LEPROTL1, CSF3R, EIF3E, NCKIPSD, HEY1, TFRC, MYCN, FOXO1, ERBB2, ASXL1, TPM3, PRKAR1A, SSX2, SMARCE1, TRIM24, MUC16, RHOA, KNSTRN, CIC, GMPS, MYOD1, ERCC2, MYC, FGFR3, CCR4, ATM, DDIT3, HOXA9, STAT3, CTNNB1, U2AF1, EZH2, SUZ12, TCF12, LMO1, MEN1, CXCR4, SDHC, PTPRB, AR, SS18L1, WIF1, PIM1, DICER1, FUS, ERG, KLF6, JAK2, ERBB3, PTPRT, MAP2K4, IRS4, TPM4, CBLB, ZNF384, IDH2, PPP6C, FAS, OLIG2, NTRK1, RAP1GDS1, CYLD, BRAF, SIX1, LIFR, FOXA1, FAT1, CDH11, CD274, RBM10, TRIP11, SALL4, ZNF521, TLX1, LRP1B, POLQ, TSHR, BCL2, AKT2, NCOA4, ABI1, RFWD3, KTN1, NKX2-1, COL3A1, FGFR1, SDHAF2, RET, CSMD3, CCND3, CNBP, HMGA1, FANCF, ARHGAP5, DNAJB1, BCL9L, SDC4, TET1, SIX2, ITGAV, SOCS1, TRRAP, PDE4DIP, STIL
